Gene lists read by software from the paper's tables and supplementary files (Rummagene). Names were converted to human gene symbols, whatever the organism studied; row order is not kept.

Genes (26): PPP4R4, MTO1, KRT3, CACNG7, IL36B, CYP3A7-CYP3A51P, TVP23C, CTSV, KRT35, ZNF705A, CFAP107, SCN3B, TREM2, KRT5, OR10H2, MGAM, IGF2R, GPRASP1, CYP2S1, KRT23, BPIFB1, FCRLA, CCL23, TLR8, OR2AG2, BTN2A2
Column: pone.0173723.s006.xlsx-F_AML_A_Granulocyte-Unnamed_27
Caption: **S5 Table**  dLOCKs.This file contains ten tables labeled A–J.(XLSX)  Click here for additional data file

Genes (19): OR2AG1, HNRNPCL4, KRT34, FCGR2A, LAMB2, TMEM225, BPIFB6, KRT6A, FBXW10B, KRTAP2-1, BTN2A1, NT5DC3, PHYH, CKAP2L, KRT2, SERPINA9, TAS2R38, OOEP, FBLL1
Column: pone.0173723.s006.xlsx-F_AML_A_Granulocyte-Unnamed_30
Caption: **S5 Table**  dLOCKs.This file contains ten tables labeled A–J.(XLSX)  Click here for additional data file

Genes (8): KRT40, PRAMEF1, KRT37, CYP4F2, IL36G, SERPINA2, BPIFB4, KRT1
Column: pone.0173723.s006.xlsx-F_AML_A_Granulocyte-Unnamed_33
Caption: **S5 Table**  dLOCKs.This file contains ten tables labeled A–J.(XLSX)  Click here for additional data file

Genes (6): KRT36, GSC, CYP4F3, KRTAP3-3, PRAMEF2, KRT4
Column: pone.0173723.s006.xlsx-F_AML_A_Granulocyte-Unnamed_36
Caption: **S5 Table**  dLOCKs.This file contains ten tables labeled A–J.(XLSX)  Click here for additional data file

Genes (5): KRTAP4-7, SERPINA3, AADACL4, KRT15, ZNF286A
Column: pone.0173723.s006.xlsx-F_AML_A_Granulocyte-Unnamed_39
Caption: **S5 Table**  dLOCKs.This file contains ten tables labeled A–J.(XLSX)  Click here for additional data file

Genes (1183): IVL, ADD2, ZNF488, PPFIA1, PCSK5, CXCR2, CBFA2T3, GLB1L2, NTF3, ERCC3, NCEH1, PITPNC1, FAT3, WFDC11, FGD4, CEACAM5, RTN4RL1, SHLD2, AFF3, PPP2R2B, TECPR1, RIMS4, ABLIM1, TRAPPC9, PLEKHG1, LCE2C, SPPL2A, OCM2, ZNF423, S1PR3, COP1, CSMD1, TNFSF15, SHOC1, PTPN14, CLEC16A, CIMIP2C, SDK2, WDR37, ST14, ZNF185, ADCY8, COL15A1, TGFA, CNNM1, STMN4, HOPX, CHMP4B, SNTB1, PIK3AP1, F2RL3, PALM2AKAP2, LRMDA, CACNG2, EPHB2, SHROOM3, CDH22, BICRA, FAM222A, NFX1, FOXI2, PITRM1, RALGPS2, FLT4, SNED1, TMEM150C, TNFRSF13B, ATP10B, KCNQ1, RASA3, DOCK2, TBL1X, BBS10, ITSN1, B4GALT5, MAGEA11, CHST1, TBC1D8, BTBD9, TRMU, SFSWAP, TJP3, MUC5AC, CEACAM1, RGS12, MPPED1, SQOR, FAM90A1, SLC6A17, FSTL4, MMP15, EPB41L1, KIAA1549L, CPEB4, KIAA1328, VWA3B, ACOXL, CUX2, GAS7, MBD3L4, TRPM3, ZNF843, HIPK1, GYPC, LRFN2, CACNA1I, SCG2, TAB2, PJA1, KCNK16, HKDC1, PPP1R15A, PPP1R3G, OR2B11, KIF26B, RARB, PDZRN3, SNORC, FAM216B, KLHL29, TMOD1, KIF1A, OTUD3, PDILT, HMGB3, CACNA1C, COA7, C3, ACOT6, KANK1, CLDN11, AMPH, KIAA0753, TPGS2, JPH2, RSPO1, CTRC, RAB20, SLC39A11, YRDC, PRKCB, SLCO3A1, YWHAQ, PDGFA, KCNG2, WSCD1, NUDCD3, ATP4B, RPS27, ZFR, KANSL1, LRRC61, TMEM9, CTBP2, ATP6V1C2, ZNF57, DYNC2I1, UNC13B, ACTR3, DOK2, ZBTB7C, MTHFS, TCF20, EEPD1, KLK12, ADAMTSL2, SLC35G4, NDUFAF1, TRPM6, NTPCR, MOBP, ARHGEF4, PDE9A, LONRF3, ARHGAP31, IGF2BP1, CA10, WDR25, ZBP1, PHLDA1, RYR3, PDHA1, FAM120C, PYM1, MTM1, CHRNB3, MTCL1, FAM3B, ZNF516, SLC4A8, FGFR2, LHFPL7, DEFB134, GNAL, PRAG1, CNOT10, TAT, ASTL, POLD3, TNN, RPH3AL, TENM2, GRIK3, TMEM177, ZNF703, GLI2, B4GALNT4, ARHGAP26, KRT39, ATP6V1E1, SPANXN5, DNAH17, RGS4, ALDH3A2, TCF7L1, TMEM131, EXOC3, GABBR2, PLPPR1, ITIH2, DRD5, NSG1, NRP2, ASB1, SCPEP1, KAZN, RFLNA, BRD7, ARSD, EHMT1, DPP6, SNX12, SEC16B, RALGAPB, LRRC49, TSHZ2, CPLX2, CFAP46, GPR31, C16orf78, TTLL2, GNG4, GSX1, HTR3A, SIMC1, RGS9, ZXDC, DISP1, CHST8, FRRS1L, ELF3, ERC2, GSG1L, PCSK6, CCDC127, DIPK1C, SLC25A48, SERPINB11, THAP4, AHRR, ZFPM1, B3GALT5, LANCL3, KCNMA1, SERINC5, CST11, FABP6, GDAP2, CEP15, MAP4K4, CPA2, L3MBTL1, SCART1, CCL20, SYNDIG1L, METTL2B, MRPS5, ZDHHC20, FAM53B, TNNT2, CCDC60, OBSCN, MSH2, ITGA11, ECRG4, TTLL5, HMX1, IQSEC3, CCR4, KIF6, SFTPD, PTPRU, AGT, MFSD11, CIMIP1, LRRC38, KANK4, FGF8, CACNA1D, PLCG2, SLC16A2, TTC32, ATP8A2, CERS3, TMEM41A, PDLIM4, MESD, PLEKHM3, IRX6, IZUMO1R, VDR, TBX20, GPR35, MYOD1, TDRD9, ZNF484, JMJD7, DNAH3, JAKMIP3, SMPD3, FAM9C, CDK8, SMIM10L2A, NTRK2, LOXHD1, DNAI1, SAXO5, CENPN, CLIC6, PGBD5, PSD3, ZC3H11A, NXN, BFSP2, ALDH8A1, CREB3L2, ART1, PRDM16, PKP1, MAP1LC3B2, HIVEP3, WWP2, MICAL2, PRDM14, AUH, CUX1, GSTM3, TSPAN15, SAXO1, NGF, HS3ST3B1, HLCS, ESRRG, BRI3, ROPN1B, PLA2G2C, INPP5D, LDLRAD4, SHLD1, ABR, TNRC18, TUBB6, SLC6A13, SMURF1, CHRNA4, SST, A4GALT, TMEM181, EFCAB6, DHRS2, PSEN2, HDGFL2, RFXANK, PLPP4, SH3PXD2A, ZFYVE1, ZBTB47, MBTPS1, TUBA3C, GTSF1L, SIGLEC16, KATNIP, HS3ST4, RHCG, POU3F1, CNOT4, PLXNA1, CLDN22, LIMK1, EXD3, PODN, COL13A1, HPSE2, TRIB1, PCSK9, PLXNA2, KCNH6, HTR5A, SDK1, WSCD2, HEYL, GRM4, EAPP, THSD4, ASB7, SMDT1, FAHD2B, SFRP1, CDK20, ZFP69, KCNS3, ADRA1D, HNF1B, BTNL9, PPM1F, NSG2, SLC22A6, CCNB3, COL23A1, FOXB2, CDH11, MRPL36, DDR2, PAMR1, ALDH1A3, C14orf180, C22orf42, GPR12, DIS3L2, SPRING1, LRRC52, ZNF251, STS, CA6, IYD, PDE8A, DNMBP, SUPT3H, NANOS1, FXYD4, FBXO15, CXCL14, LRIT2, CLXN, ACTL7B, TKTL1, DENND1A, HS3ST2, PFKP, CTSL, FBXW4, LRCOL1, LANCL2, BSN, MAP2K3, MAST2, PTPRG, HRG, MYO5B, MYO3A, ACTN2, LHCGR, POLDIP3, TTC8, GLI3, FBLN1, ZNF354A, C13orf42, HCAR3, WDR7, FAT2, PAX5, CYB5A, FRMPD1, MINAR1, FA2H, TJP2, UBASH3A, CASP7, PLP1, HS6ST1, PKP4, NAV1, SPOCK1, HK3, EDARADD, TNS3, KDM4B, CYP2F1, PADI1, SLC24A4, PLA2G4C, ARHGEF10, GASK1A, KIF16B, PCDH1, BCAP31, TDRD10, FHAD1, FMO2, KRTAP5-7, HIBADH, SORT1, KIAA1217, CYP4F8, PCARE, HDAC1, CNGA3, GMPR, POLN, TFCP2L1, CCL2, BDNF, RAB12, DEFB116, SELENOM, SELENBP1, TOR1AIP2, GRIN2B, PRLR, MRC2, FAM209B, GREB1L, SYT9, PSAT1, RAPGEF4, LONRF2, MAN2B2, NDE1, SCARA3, KLHL25, MYOF, SPTLC1, ZYG11B, APOB, RFX4, USP13, FRMD4A, ICOSLG, MYH8, MIS12, RFPL1, AGXT, ZSWIM6, ACOX2, SYN2, CCBE1, IGBP1, TIAM2, VAT1L, NSMCE2, BANP, TIPE3, WFDC1, PPARGC1B, ADRA1A, C17orf67, GABRR2, MAGEA12, PRKCA, CILP, SAP130, DUSP5, FRMD3, PTF1A, RCAN1, WDR27, SYNM, QTGAL, RYR1, AGTPBP1, SLC18A3, C10orf143, AAK1, BRD3, CRACDL, ABHD5, CACNA1A, PARN, AGAP1, TIMP3, IGF1R, SUFU, HNRNPCL1, PAX7, NKAIN1, VSTM2L, CMTR2, S100A7A, TMEM63C, FHIP1A, PODXL, OR7C2, CYP26B1, GABRD, BLCAP, HOGA1, INAVA, RAD18, FLNB, KCNG3, GALNTL5, TANGO6, DLGAP2, QRSL1, PLB1, MTR, INHBB, WNK2, ITPK1, SPSB1, CEP164, FCAR, SLC6A3, PLCE1, AKR1B1, PKD1L1, GK, AFDN, MROH1, ZNF343, SERPINA12, C1QL2, SATB2, EFHD1, TMEM178B, SV2B, ASTN2, PIEZO2, EPHB1, NUAK1, CACNA2D2, ADAMTS7, GLIS3, CCL3, GANC, IL1RAPL2, BOD1, TMEM72, NDRG1, COL4A6, CHDH, ABCA1, PCMTD2, KRT38, DENND2B, OR10C1, DLG5, FRMPD4, TMEM40, CRISPLD2, NOC4L, ZNF750, SEC11C, LINGO1, NTN1, PLEKHG3, TBXAS1, TSPAN9, KRT16, CIMIP7, CALML3, PRLH, FGF9, RRBP1, GPC4, AOPEP, KRT74, KRTAP9-8, BOC, GATA6, TRIM62, ANTXRL, EYA2, PSG4, PEBP4, NRG2, CYP4A11, IGF2, STK35, SFXN5, SLC41A1, TMPRSS5, CNIH3, KCNA10, PLCH2, PPP2R2A, PLD5, UNC93B1, NKD1, CRYL1, ACOX3, ADORA1, RAB39A, RANBP10, IWS1, COL5A1, LY6D, MYLK3, MAD1L1, RANBP17, NEDD9, GGTLC1, AK8, PIK3CB, MYT1L, EPHX2, ERI3, SCAF4, PPFIBP2, B4GALNT3, ATG7, CSF1, SUSD4, ACKR3, COBL, POLRMT, NSMF, MROH5, SLC15A1, VAV2, AIFM1, SYT3, MDGA1, HK2, DTNB, ANO4, ABAT, PSPN, BCL9L, RALGPS1, MAP2K1, HDAC8, CSMD2, LDB3, NME9, ZNF536, STPG4, TJP1, FAAP24, EBF2, GAGE8, SOBP, NOS2, TNFRSF11A, BPIFC, SLC35B3, PTPRF, SCNN1G, DUSP7, CT45A9, CYP3A43, RFC5, DPF3, OR2AT4, ZFHX3, LILRB4, PARVA, KCNB1, TMC5, PPP1CC, GAREM1, ABTB2, CYP11B2, TEAD4, CCDC198, COMMD1, GTPBP4, CDHR3, GMDS, STX2, NPPB, ZDHHC3, GEMIN8, ZNF232, LRTM2, SORCS2, MAST4, TTLL11, C1QTNF2, LRRC28, PRR9, GLCE, ZFP41, TLL2, RBM19, BCAS3, KCNN3, COX10, TBATA, HHAT, ING5, MYO18B, TMEM38A, LRRC27, LHPP, ADCY5, COL4A1, OCLN, FSAF1, SLC10A3, CYP4F11, CCL25, STARD8, GLRX5, LMX1A, SIPA1L1, CRYAA, POU6F2, LHFPL4, MYO7A, GPRC5D, FAM81A, MYO1D, IFT43, ANKRD33B, TEKT5, WDFY4, TMEM240, ADA2, GFM1, ADGRA1, SLC5A1, SEL1L3, PRICKLE1, JPH3, ANKRD1, CD101, ATP1A1, TMC1, COQ7, RIN2, COX4I1, PPEF2, METRNL, SMIM12, DPYSL5, PTPRN2, TSC22D1, PRKAR2A, OSCAR, CIMAP2, INSR, SCUBE2, PTBP3, SCN5A, TUBA3E, SLC28A3, TBC1D1, COL6A3, STK33, TMEM132E, CCL24, TMEM164, SHB, TGIF1, ERFE, SNCG, RAN, SMIM21, TACC2, C11orf96, KLF13, PAK5, CLDN18, RSPH14, ISCA1, GDA, KIRREL1, TMEM125, KNDC1, CADM1, NUDT1, KANSL3, PDE6C, CASZ1, KHDC1L, C2CD4C, PRICKLE2, SLC22A23, LINC02210-CRHR1, CPXM2, NLRP5, GRID1, MIPEP, NEDD4L, ZNF462, CNPY1, TBC1D3K, CALD1, OR14J1, SLC35F3, ACAA2, CBS, NETO2, HEBP2, USH1C, RAP1GAP2, RBFOX3, CDKL5, BCL11B, NAV2, DESI2, CXCL13, IL19, TPH2, STRA6, PRELP, DYSF, PRMT8, PARD6G, FGF4, CTSH, TAF1C, GNE, KIF26A, GM2A, NIPA2, LRPAP1, SLC10A1, MOGAT2, NID1, MED27, MYOM2, ALK, MYH2, MID1, BARX2, MYOM3, SEMA4D, CACNA1S, CLDN14, STMP1, GOLGA6L2, BDKRB1, EEFSEC, GAS1, CDK5RAP1, LGALS13, STUM, TCIM, ANKS1B, EFHC1, SCN11A, CHN1, MCC, RAB7A, MAPKAP1, ASB18, MCEMP1, FAHD2A, ARHGEF7, AFAP1, SUCLG2, ANLN, TYRO3, IL11RA, NR1H4, LYZL4, DIP2C, FOXN4, DISC1, BAGE4, FZD2, ALDH1B1, SLCO2B1, CRTAC1, RAPH1, ANTXR1, NPY4R, CNTN2, DLGAP4, CACNA2D3, SKA1, NECTIN1, CHST10, ZDHHC9, CDRT15L2, MEX3C, ZNF341, TSPAN11, BCL2, PRLHR, MUC22, IQCF6, DHRS7C, SEC14L3, CLTCL1, PTGR3, PAX2, ANGPT2, SLC38A6, FGF18, SOWAHC, PTDSS2, CIB4, RPN2, BEND5, GPC3, OBP2B, RGS8, DUOXA1, GNAO1, PRMT3, HCN4, TRAF3, GRAMD4, ACOT11, JAZF1, LAMC2, NOX5, FZD9, XPNPEP1, ASPA, OR10A2, SLC25A37, VWA5B1, GDPD2, FOXP3, ASPH, ZNF503, DENND2A, ANK1, MTUS2, GAL, HTR1D, ATP8B1, AIFM2, DCD, GCOM1, SH3RF3, TECPR2, OR51D1, ASPDH, CEP63, ALPK3, NEK4, SPIDR, TMEM35A, CCZ1B, CDON, PPP1R2B, KDM4C, CRYM, LDAH, BARX1, PTPDC1, EHD3, APELA, PXDC1, MAP4, LRRN2, FGFRL1, COG3, GHITM, GALNT2, PLEKHD1, ZMIZ2, GDF3, SLC71A2, RBM20, SRRM3, CTIF, APBB2, KRT75, CORO2B, NRG1, SHFL, KIZ, ZBTB8B, RPTOR, SYNPR, SMARCC1, SLC4A5, ATP10A, GHRHR, MSN, POR, DGKG, RASGEF1C, ROPN1, TRPV5, CACNA1H, FAM120B, HJURP, G6PD, BPI, RENBP, CHCHD6, HRH2, RAET1L, GALNT16, PRKCE, MEIKIN, TMEM63A, MFAP3L, FITM2, ZDHHC14, TCEANC2, KIAA1958, PFKFB3, NLRC4, SCTR, STX8, LRRC4, TRPM8, DMXL2, EIF5AL1, TGFBR3, SHISAL1, TVP23C-CDRT4, GRAMD2A, PRR5-ARHGAP8, RBMS1, CFAP77, ESRRB, MAEA, KLF17, DYRK1A, DAG1, C1orf174, CC2D2A, RFX8, FRMD5, KCNG1, SDC1, ARHGEF10L, LSM6, GRAMD1B, OVGP1, FAM178B, COL6A1, TXNDC2, LAMC3, ACAN, GRIK4, PXYLP1, ASB2, BICDL1, LRGUK, PNMA6A, PSMC1, DUSP16, TMEM229B, KRT77, CORO2A, NEBL, NPIPA1, HYDIN, KIAA1210, DSCAML1, LRRK1, UGCG, ITGB1BP1, ANKK1, DOCK1, ZNF770, TRABD2B, EDRF1, ZNF398, TGFBI, UNC13A, TOP3B, TMEM215, CREB5, PNLIPRP1, CHMP1A, SEL1L2, IGSF9B, KCNAB1, CAMTA1, FCMR, ZBTB2, STK39, ZNF438, HMCN2, RBAK-RBAKDN, SNTA1, FAM53A, CHN2, ADAMTS18, OTUD7A, COL18A1
Column: pone.0173723.s006.xlsx-G_CD34_AML_B-Gene
Caption: **S5 Table**  dLOCKs.This file contains ten tables labeled A–J.(XLSX)  Click here for additional data file

Genes (811): ARL13A, TBCD, C9orf153, TRPV6, TRIM35, DRD2, KLHL3, ITGAD, ENPP7, ST20-MTHFS, ZNF169, GABRP, DOCK1, CACUL1, RXRA, ADGRG2, PBOV1, EN1, IGFBP1, CCDC74B, CCDC27, FBRSL1, FOXA2, INSIG1, SHISA2, GAD2, LAMA5, PANK3, LELP1, SERGEF, CTBP1, TMEM35B, PCNX2, THOP1, AGBL4, GPAT4, MAPK1, USP6, MAP1LC3C, KRABD3, GCK, WWC1, BAMBI, SPINK2, PATJ, TULP4, SCGB3A1, MCPH1, ENHO, EVX1, ZNF106, FAM180A, DLG5, SLC35F2, TMEM98, MASP1, BORCS5, PRSS55, MACROD2, CYP11B1, RABGEF1, IGFN1, ACER1, GADD45G, MFGE8, RNF126, ASAP1, GPM6B, XKR6, ASAP2, DEFB115, TAFA5, GDPD4, KRTAP1-1, SLC10A7, KIF21B, DEFB135, CXCR1, C9orf152, PRRG3, GLB1L3, AQP7, ATG4A, NEBL, ZNF2, LACTBL1, DAB2IP, MEGF11, TMPRSS3, CDC42, BSND, CGNL1, FAM78B, CAMK2B, USP43, OSBPL11, CASP9, ZNF423, BIN1, SPMIP5, HTRA3, SFTPA2, KCNQ1, ADORA2B, ACE, ULBP3, FAM168B, MYT1, SOX13, TSGA10, PRDM2, CFAP100, MYRIP, GDAP1L1, ALS2CL, MUC20, YIPF4, PHF8, FRMPD3, ITPKB, MYH13, ANKS6, PARVG, DBH, WNT3A, OPTC, TTC7A, TEX26, FMO1, URGCP-MRPS24, MYO10, TTC23, B3GNT7, FOXI3, CDC42BPB, GSTM5, AGAP1, WDFY1, TRIM42, PTP4A3, VSIG8, SLC25A14, OTOG, PSAPL1, PACRG, CXCR5, CCDC63, HEG1, NSUN2, RHOU, NECAP2, NTN4, MAB21L3, JMJD7-PLA2G4B, TSPEAR, PKNOX1, C10orf120, CAPN8, SLC6A5, ENTHD1, UGT1A10, HAS3, CREG2, FBN3, KCNJ12, MAGI2, NDUFB5, CITED1, XXYLT1, FBXW10, FAH, CCNJL, GNAS, NCAN, CCL26, KIAA1671, GALNT14, GRP, RHPN2, KRT17, VPS41, SENP8, PRRG1, ANKRD60, MTMR14, PLIN4, TGFB3, RD3, TTC7B, CBFA2T2, SH2D4B, GRM2, SPINT3, VWA3B, MTNR1B, USP31, NRXN3, CLYBL, TSHZ1, CPAMD8, PRAMEF12, DUOXA2, PTGIS, STX18, KATNIP, MROH7, SGCD, CEACAM4, MYEOV, ACTRT2, DHCR24, FAM50B, ZNF684, INSYN2B, MAMLD1, UBTD1, SPTB, CLCN4, ZYG11A, HDAC6, CDHR2, LIPG, RGS6, ACSL6, DISP3, RAB31, LCE2B, ADCYAP1R1, MED15, MUC5B, ACOXL, ERH, TMC7, WWC3, CECR2, BTBD16, UBE3A, RARRES2, THEM6, LYRM1, CEP55, ASS1, RPS6KA4, TAF4, EPB41L4A, ADCY1, EEF1E1, ARSL, C16orf82, FAM170B, MUSTN1, GLDC, RXRG, NWD1, KRT71, CD276, OSBP2, PALM2AKAP2, SSX7, NMNAT2, RTL6, SIPA1L2, RIC8B, ANGPTL2, TMEM45B, CST8, PCK1, MYH1, LOXL2, CACNA1C, PTPRT, HSFX2, CIB4, TNFRSF19, CYP2E1, GLRA1, POMGNT2, DYNC1LI1, SLC66A2, AK7, RYR2, ITIH5, CYP2A13, SNX20, B3GALT1, SLC8A3, NDUFA6, GPCPD1, FAM167A, SSTR2, SH3PXD2B, CEP112, BPIFA2, SOX1, DYDC1, MOB2, PLPP2, KLK13, PGPEP1L, CPSF2, PARG, ARMC8, TRPV4, PANX1, SEC23IP, SUSD1, ATP2C2, PYROXD2, SOX14, KCNK3, CDK5RAP2, C8A, POC1A, LAD1, ACACB, NPAS2, MANEAL, GAGE1, TANC1, IGLL5, CTNNBL1, SULT4A1, PYCR2, CSPG5, HIP1, CMKLR1, SLC26A9, ARK2C, PFKP, SPATA19, HDAC4, ATP11A, SLC36A3, CCDC71, TRIM4, WNT5A, SLC6A1, CAMK2N1, CSAG3, TMED3, SNX29, LHFPL3, TRAM2, NMNAT3, KRT76, PARP16, DGKK, SLURP1, GOLGA8S, NIPA1, RAD17, TOGARAM2, TECTB, KY, TBX4, DOK7, VIPR2, PKD1L2, FAM120AOS, SLC17A8, NCAM1, IFT52, FOXN3, LIMS2, SLC1A7, MYO16, FBP2, CCL14, DDX43, HPCAL4, GAB3, LRRC14, NCOR2, FCMR, COL17A1, CHGA, CPZ, PDK3, FEZ1, SPACA9, MYLK, TYSND1, DNAAF1, SPTSSA, TRPC7, INPP5A, RAB6C, RGSL1, DUSP22, CPA1, RIMBP2, ZNF354C, UBE2V2, SMCP, SNTN, NCK2, C1QA, NCS1, ARHGAP40, SHE, S1PR3, CHRNA2, COQ8A, KRTAP9-9, FAM107A, PTPRS, CAMSAP1, NAAA, PEPD, NOS1AP, ADRA2B, LRRC18, CELF4, LINS1, KPNA7, CYFIP1, TMEM179, LIPH, MEP1B, TWIST2, MYBPH, SPATA31G1, FHOD3, ERICH6B, CLASP1, SNX8, NFASC, CCL19, LYST, CTAGE1, PTGFRN, DNAH17, TPM3, PKP3, IL22RA1, RBFOX1, GNA14, HS1BP3, LMF1, SLX9, GPC4, SMIM20, PROZ, SLC24A3, ANO2, GATB, ZNF618, RNF186, ZBED6, GPR15LG, TCL1A, TENT5C, ADAMTSL1, PSRC1, HK1, CCDC177, FGF3, THBS2, ATXN7L1, TEX29, GFPT2, PRPF18, TEX11, SLC29A4, MYLK4, ADAMTS14, ATAD3C, SLC22A4, PLXNB3, LARP6, TAF1L, OPN4, VLDLR, GPRIN2, CXorf49, SCN3B, CD2, SLC37A1, SHANK2, SLC34A2, MRPS22, SPSB4, LRRC4B, GAL3ST1, CLDN24, ZNF596, ST8SIA3, DIRAS2, SERHL2, MX2, NLRP4, CLEC3A, CCT8L2, ADGRD1, KCNK12, IGSF5, TFDP3, RBPMS2, ARHGAP8, CSNK2A3, BDH1, GLDN, COL4A2, TMEM266, SHC3, NLRP3, DGAT2, PTPRN2, CFAP20, TDRD7, NAV2, SDR42E1, SLC12A7, WASF3, CHRNA6, DDX51, CALB2, DLGAP2, EMX1, CLVS1, SHISAL2A, SLC22A8, RRM2, TGM4, SPACA5, FKBP6, MUC2, ZMYND8, CACNA1D, KPNA2, CACNG3, BAIAP2L1, RPL27A, DOCK9, EFR3B, SLC47A2, PDIA5, REC114, EBF3, AGXT2, OR51E1, MTUS2, NSMCE3, TNP1, CELSR1, CD99L2, DAP, UNC79, DCLK1, NEU3, CABP5, CT45A8, SSUH2, PCBP3, MRGPRD, TMEM255B, ACTN1, LAMP5, ERCC6L2, VGLL4, BANF2, COL2A1, BAGE5, EIF4H, EMD, KCNK1, DRICH1, DNAJC14, UNC93A, OTUD6A, ANKRD18A, BMP7, ABI3, SMTN, TBX5, C9orf57, CCRL2, NOS1, D2HGDH, AMFR, SFTA2, AP3B2, TDRD1, PDE6A, FAM20B, RPS6KA2, ST8SIA2, SCN10A, DAPK2, NKX3-1, CD93, ZNF407, PNPLA7, DDX11, PTPN11, KCNA2, ZAP70, MECP2, SPATC1L, SEZ6L, SLC35B4, MAB21L4, ELF4, POMT2, IDS, OTUB2, IDI2, CEMIP, FN3K, ZNF473, GIGYF2, CAND2, ZP2, FARS2, NANP, PITPNM3, MICAL2, MINDY4, TAS1R2, KCNK5, RNF113B, FER1L5, NLRP7, ACTL7A, TMEM37, PRKAB1, RORB, SLC5A8, ATXN3L, CDRT15, FAM163A, DCTN1, LZTS1, ABO, MRO, C1orf210, DPPA3, TMC2, SNCAIP, PTPRM, GRB10, RBM25, HABP2, OGDH, SETBP1, CNDP1, HCAR2, CCL11, ARHGEF18, PNMA6A, NDUFA10, ZC3H12D, DSCAML1, RPP40, LBP, KCNH1, FOXI1, CHD7, CFAP418, LYRM9, CLEC4M, SLC6A12, TBC1D3F, OR2J2, PLEKHG4B, DRD1, GPR108, CYP4F12, NGEF, ATF3, OR10A5, PPP6R3, COL22A1, ZNF532, ZNF282, NT5DC3, CIMAP3, TNFSF11, CLRN3, TLR5, SLC35E4, ATG2B, GPIHBP1, NUSAP1, SEC22A, DGKI, NTSR1, LMTK2, MMRN2, KCNJ11, KLHL40, NLRP1, TRPM3, CACNA2D4, LRRC56, NMS, SLC35F4, SLC35F3, RARRES1, PDXDC1, ACCSL, SCP2D1, SALL1, EFCAB6, NECAB2, SPP2, TRAPPC12, TMEM245, ASTN2, GLB1, KIAA0040, DNAAF11, HSPA6, ISLR, PAQR5, PRKCG, NOL10, SLC5A1, CXCL12, OLFML3, HSD17B7, SMYD3, NNAT, MROH8, UMOD, CYP4Z1, SMIM11, SERPINB13, PHLPP2, TLE1, ZG16B, SPATS1, PLA2G2A, SCARA5, IL2RG, BRDT, DGKG, SHPK, LCK, SUB1, HUWE1, ATXN1, PSG11, ASPNAT, PIGR, SLC45A1, SERPINA1, HIRA, NPS, TMEM31, HEATR4, KRT6B, YIPF6, PPP2R2D, PCGF3, GOLGA7, KLHDC7A, CETN2, PPP1R14C, SYN3, GPR26, MTHFD1L, TUBA3D, ZFAND3, CADPS, PXMP4, SKOR2, CFAP74, AGK, VOPP1, PNCK, GPATCH2L, AQP12B, HTR3B, OR2V2, PAPPA2, KNG1, OTUD1, RPL31, KCNK13, RTP3, TEKTL1, PTCH1, CDYL, CES1, CDCP2, SMAD5, STON1-GTF2A1L, ING1, ROR1, PRUNE2, ITPRIPL2, GREB1, TFDP1, MYH11, CPNE7, SMIM31, GDF2, ANKMY1, VPREB1, SLC28A1, SLC7A14, FERMT1, FBXW8, PHACTR3, GGT1, SHISA6, KCNK15, SERPINE3, CDH23, IRF8
Column: pone.0173723.s006.xlsx-G_CD34_AML_B-Gene_1
Caption: **S5 Table**  dLOCKs.This file contains ten tables labeled A–J.(XLSX)  Click here for additional data file

Genes (522): ATAD3B, TMEM238L, CXorf49B, TBC1D28, TREX2, SLC38A8, CACNA1E, ZNF212, CIT, MUC21, AOAH, FCER2, STAB2, DPEP1, ROR2, EIF2AK3, KCNIP1, C1orf94, LCE2A, NFU1, MCM4, AJAP1, B3GNT2, DAAM2, TRIM16, NXNL2, MT1HL1, FAM50A, ZNF556, NEU2, LPP, NPHP4, TCL1B, OTUD5, NKD2, RPS24, LAX1, IL3, CCDC197, UTP14A, ANO9, ALKBH3, BPIFA3, EGFR, PAK5, BTNL3, DFFB, OGDHL, RFPL3, CLSTN2, LAMC1, KLK10, ASIC2, RNFT2, FADD, DHCR7, SLC12A8, PNMA3, TBCD, TSNARE1, PPFIBP2, HUNK, NHS, ZNF454, FEZF2, HAVCR1, MRGPRF, CLCN6, SUSD1, ZNF23, VWA2, F7, CYP19A1, KRTAP9-3, ECHDC2, RAB41, XKRX, GRK1, CCR2, LRTM1, ZNF717, PRKAG2, KCNE1, PNLIPRP2, TFF1, RFPL2, DEFB136, LACRT, CYP4F3, SLC22A12, SFTPA1, CPLX1, PWWP2A, PHF2, PHKA2, ARMH4, KCNV2, LYPD2, EPB41L4B, CFAP53, CRACR2A, ENOX2, MSRB2, CYP27C1, COL4A1, WNK3, MTG1, ADGRD1, LMTK2, UBE2QL1, TICRR, RFPL4AL1, RGR, NUP210L, CALML5, LRRC2, HSFX2, FAM181A, CCDC138, GJB6, TTC13, BORCS8-MEF2B, MUC6, TWIST2, KCNQ5, SPATA6, ETFA, MAPK9, GALNT9, EPHA10, MYBPHL, BRD1, PCYT1B, TNR, SLC22A1, CFAP221, TPSG1, NTRK3, MAP3K15, SEC22C, CFAP57, KCNG4, ANAPC4, POLR3A, HELZ, KRT6C, ALG1, B3GAT1, MLPH, PALM2AKAP2, NPTX2, RAMP3, MCOLN1, CIDEA, PDPN, IL24, WFDC13, ACOT2, MAL, COL27A1, OR10A4, NCAPG2, MACROH2A2, CTXND1, CXorf65, LEP, DUOX1, EXOC4, GALNT1, MGAT5B, ARHGEF10L, INSYN1, CEP41, DAPL1, FCAMR, ARSF, RNF32, NEFH, SLC36A2, IRF4, PROX1, CACNG8, LRRC14B, INS-IGF2, TMEM192, INTS6L, RPS21, ZMYND11, OR52M1, RRM2, C16orf95, GOSR1, RNH1, SIN3B, MRAS, FAM174B, BHLHA15, SLC41A3, SLC19A3, TTC34, HSD17B2, DIP2C, AGBL1, MAPT, PM20D1, TCERG1L, NT5C1A, TNNI1, PLA2G2C, SYT7, ABCC12, KCNQ2, KCNK9, NANOGNB, SORCS3, GNAZ, USP28, CCL21, ADCK1, SSX4, SLC25A5, FNDC1, GFRA2, RTP1, GPR78, GALNT18, GJA4, KIN, RBP3, SYT6, KLK15, AQP12A, SCLY, PRPS1, TP73, HSF2BP, SPRR4, KRTAP5-8, RBP1, CNDP2, TRIM71, HAPLN3, TMCO4, RBP4, SMOC1, CTSV, ALG1L2, AP1S3, KCNJ18, ADGRE1, CNGA2, REM1, HCN2, ADAM12, FAM163B, GPRC5A, GPRIN1, UNC5A, NSMCE4A, FMOD, DEFB131A, SPATA22, RORA, CNBD2, LINGO1, RTF1, PRR5, CYP2D6, SLC25A20, FRMD6, CRIPTO, LMAN2L, OR2AE1, MYL7, SEC14L6, KRTAP16-1, MYZAP, MAPKBP1, OR11A1, FAM9B, SRGAP3, LIFR, SLC25A33, PROKR2, TTLL10, KCNC1, HHLA1, RHBDD2, CLIP4, PADI3, KIF6, PRR23A, LONRF1, SYT17, MTMR1, ABCC8, TNC, MARVELD2, BDKRB2, SHC2, CRHR2, GINS1, MAPK4, OPN1MW2, KCNAB1, PAPOLA, ADAMTS15, TRIM32, PIWIL3, RASGRF1, ATP1A1, MEAK7, KCNJ6, TESMIN, KCNF1, LYPD1, CCDC185, NHSL1, ZNF467, SPZ1, KRT82, ZDHHC11, LDAF1, CCL15, TMPRSS2, EPS8L3, KEL, CFAP45, CHRDL2, ZNF519, IGFL3, AIPL1, IDUA, VSTM2B, RGL4, HNRNPCL3, MYH6, ALPK2, SMIM7, ERC2, TMEM52, SLC7A9, TNFSF14, LMCD1, SERPINA10, ACSM5, S100P, AXIN2, NAA10, CST2, AQP1, WWC2, ALDH3A1, KHDRBS3, TMEM106C, MRPS5, KLF15, AMN, PNPLA5, CYB5R5, CYP2B6, RPH3A, HDAC4, RUFY4, COX6A2, CSAG1, MGMT, MAGEA9, HGFAC, ZNF195, STX8, CCL8, EPHA8, CTCFL, CCR6, ARMS2, DRC11, GNGT2, GRTP1, DUSP28, IL17RB, TUBGCP5, GPR83, MAT1A, ZNF34, CCDC33, BECN2, STIMATE-MUSTN1, SNX19, DCAF4, ABLIM2, CELA3B, NKX6-2, EXO5, RETREG1, VAPB, GCNT7, PRSS21, RDH8, LCN1, MAP6, CEACAM7, ADIG, TENM4, LOC728392, C8B, RNASEL, MAP3K13, TSPAN14, SLC6A19, XAGE5, WWOX, THSD4, BSPH1, NPEPL1, DLG3, MMP19, TBC1D3H, TULP2, BRINP1, MUC4, GLI4, KRTAP1-3, MSX2, LSM14B, TPO, APBA1, PARM1, CTDP1, NRAP, PITX1, INPP5J, PEX5L, GAN, OR10H2, RUNX1, PRSS38, S100A9, IGSF9B, MRPL41, LILRB1, TMEM273, SGK2, SRRM4, GPX7, TRIM67, NTSR2, POLE4, MTHFD2, CDC42BPA, LGALS16, CFAP52, ST3GAL5, CELA2A, GTF2F1, ACTR3B, ATCAY, DOC2B, TBC1D22A, CLEC4A, DPYSL4, DUSP18, COL6A2, KCND3, PLXNA4, PDCL3, SLC35D2, NRN1, CDH13, FGFR1, SHISA9, ELP1, SYNE3, CHRNA9, MYBL2, GARIN5A, BLK, STEAP3, FGD3, ARMC9, DCAF5, MYH14, GAGE2E, ADARB2, L1TD1, TEX264, COG7, NFRKB, NSDHL, SIAH3, NLK, TANGO6, HCAR1, MYO7B, ITGB6, SMPD4, URGCP, CHI3L1, BEND3, IFNLR1, ANO1, FBXO21, BRSK2, ATF7IP2, OTOF, FAM151A, FARP1, ZFP3, SERPINB3, BEAN1, AKAP12, AHSG, PKDCC, GOLM1, SLIT1, CYP4B1, CZIB, CAPN14, CAPN3, ALDH4A1, AKAP13, ENTREP2
Column: pone.0173723.s006.xlsx-G_CD34_AML_B-Gene_2
Caption: **S5 Table**  dLOCKs.This file contains ten tables labeled A–J.(XLSX)  Click here for additional data file

Genes (315): SLIT3, EOLA1, GAK, KRTAP1-4, CAPN13, PRR23C, FOXO3B, SGSM1, BAX, ZNF707, FAM120B, LCE1E, SPINT4, BOD1L2, KDM5A, ELSPBP1, LGALS14, SPMIP9, CES5A, RBMX2, SLC22A2, OC90, NET1, SYCE1, CACNA1F, POLR3B, TOLLIP, C21orf140, NFYC, FCGR2B, CFAP58, ENTREP1, CPPED1, UBE2G2, SLC13A4, CCL27, KRT5, SENP1, TACR1, KRT14, PIRT, TPTE2, NKX6-3, UBE2D4, NADSYN1, TUNAR, DENR, MEDAG, EMC10, FBXO25, IGSF3, VAV2, LSS, CATSPER3, COL5A3, MZT2B, LPCAT1, NINL, KCTD7, PNMA5, DEFB118, CST3, PKNOX2, FAM20C, C14orf132, DTD1, PAPPA, BCO1, BCOR, RRP7A, FAM124A, HAUS8, FMO4, TIE1, CEP104, KRT84, USP4, ARFGEF3, TRIM68, CRYBB2, PTPN3, TEKT3, GABRE, IGFL2, BPIFA1, REPS2, MED12, PCP4, CLEC19A, ANKS4B, ACOT4, GRIN2A, LRRC37A3, APLN, NUDT7, GALNT11, SPIN1, KALRN, RCVRN, TMEM18, CACNG1, STK32C, AMBP, P4HA2, OSBP2, LPIN1, CAPN9, OR6A2, APBA2, TMEM120A, EDAR, SSX5, OR4N4, SPATA33, CLEC4G, GDF10, HSPB8, ZFP90, TEKT4, RBM47, UBD, SYDE1, DUOX2, SLC25A43, KLK1, EPS8L1, KLHL30, OMA1, ZSCAN20, DYDC2, SPACA3, PHF21B, TFF2, EEF2KMT, VCP, KCNK17, APBA3, HAUS7, SPRR3, TMEM130, CCL7, C10orf67, SERPINB4, HEPHL1, FRG2C, POLA1, SPMAP2, CDH26, SLC2A9, SLC25A18, CCK, RNF212, STX16, GBX2, IKBKG, C1orf159, DAW1, FBP1, CPEB1, PHKB, RAB40B, IGSF21, KRTAP4-1, MSH6, FICD, KRT73, LRRC24, CCR3, SCNN1B, STK25, COL20A1, TLK2, GJB3, KIF25, CYP2D7, GPR39, ADAMTS2, LYRM4, PRKCZ, CBY2, ATAD3A, ELFN1, CLEC4C, ADAMTS17, NPPA, GALNT9, CHST4, MROH2A, PROM2, PLA2G5, CPA4, KHDC1, EPN1, MPHOSPH6, PRSS22, CEP89, FFAR4, FAM135B, LYNX1, AP2A2, ZNF648, HRK, GPC1, LARP4B, IL20, SULF2, OPN1LW, TRPV1, MX1, B4GALNT2, LRIT1, ZNF594, HSFX1, TOX2, FAM209A, LAMP1, CT45A1, SEC31A, WNT9A, TRIM60, ACCS, CCL16, ESRRB, PPP2R2C, PRIMA1, AFAP1L2, PGLYRP3, TTC12, PRR23E, PLA2G3, TXN, KRT31, ARSH, TLR5, FETUB, HAVCR2, TARM1, PEX11G, TRPM1, CELA2B, MYH4, NKTR, S100A8, CST9L, ASTN1, ACTR3C, GABRQ, VRK3, SIGIRR, BAGE3, PLCB4, NRXN2, SNCB, FGF22, PNLIP, KLK11, INMT, CYP3A7, TPSAB1, AP5Z1, FUT8, KIF1A, ZNF19, OR2V1, SHANK1, LY6E, DRC1, ACSM2A, ANKRD2, NGB, CENPI, DNAJB6, TLN2, OXTR, OLFML1, PAGE1, CLMN, APCDD1L, CLN8, ADAMTS9, LY6K, TEX36, FCN2, ART5, ZNF554, IGFBPL1, OR10H3, KIF15, KSR2, IDH3G, C10orf90, CD177, POLR1A, SSX2, SOFU1, PLA2G4B, PDZD11, POLD2, SPPL2C, CPT2, GLUD1, AOPEP, NR2C2AP, LEFTY2, MUCL3, HRAS, PADI4, CCDC74A, KIAA1191, CHAT, MOCS1, ADAD2, RGMA, SERPINA11, SLC2A10
Column: pone.0173723.s006.xlsx-G_CD34_AML_B-Gene_3
Caption: **S5 Table**  dLOCKs.This file contains ten tables labeled A–J.(XLSX)  Click here for additional data file

Genes (190): CCR5, SUDS3, SERPINB7, GATA5, SEC14L4, TDRD12, SLC9A3, VARS2, ALDH1L1, KLK2, TIMD4, RBM3, ANK1, HEBP1, CCL18, RBAK, EPPIN, FCGR3A, KRT6A, XAGE3, CDH1, SLAMF8, SND1, TPTE, OR2H2, IHO1, TRPM2, FTCD, HSPA12A, BOK, CAMSAP3, SIGLEC11, CHI3L2, MYH7, FYB2, EI24, SLC22A11, SPATA31F1, ZNF501, EDA, TEX101, ZNF337, ERAS, CT45A3, SHH, BNIP3, ZNF358, CELA3A, MTRES1, RTL1, OR1I1, SPIB, VIPR1, AEBP1, OPN1MW, HMGB4, EIPR1, GZMM, CLPP, GML, CCDC166, SNTG2, AVPR2, MPL, RAX2, DNAJB5, KCNQ3, SYNE3, DLL1, TNS3, OR2AG2, GLP2R, SCD5, TRMT44, LEFTY1, WDFY4, C10orf53, EMP2, MYCN, KIF4A, MCF2L, KRTAP5-9, KLK14, TBC1D3, ACTL8, LCE1B, GPR119, ZNF555, ASNS, MARVELD3, BRINP2, DNAH9, KCNIP3, SPTBN5, SUN5, MEF2B, SPATA31E1, TRIM61, DNAAF5, XRCC2, KRTAP9-1, CACNG4, MAGEA9, CHRNA10, GJB5, PPEF1, CYP2A7, KRTAP17-1, FOXO4, AFAP1, NANOG, C8orf82, SPRN, BCORL1, XDH, NLRP9, KRT72, MXRA5, DPH7, RIPK4, NTM, ESPNL, ACSM2B, C19orf81, NRIP3, ATMIN, S100A7, YTHDF1, PLEKHA4, MBD3L5, FATE1, CCDC180, LAGE3, CLPTM1L, CDK10, KIF12, JRK, EHMT1, ACOT1, HSBP1, PRR23B, ADPRHL1, ADIRF, CRYBB3, SSU72, PLA2G2E, MRFAP1L1, GPR143, CPA5, IGFL1, ITIH1, ZNF354B, SLC6A8, THNSL2, LINC02210-CRHR1, EPSTI1, C1orf198, C10orf62, KRTAP1-5, GAGE2A, MAGEA9B, CST1, CCDC13, PDZK1IP1, OR52I2, CDHR1, SPRR2D, OBP2A, POTEF, ANKRD30BL, LAIR2, CTNS, FANCC, SORD, KHDC3L, TRMT2B, FN3KRP, SERPINA4, MTPN, GRK1, ADRA2C, DMBT1, UQCRFS1, ZSCAN25, SLC22A3, TDRP, EIF4E1B, PRSS41, NLRP2, DEFB119
Column: pone.0173723.s006.xlsx-G_CD34_AML_B-Gene_4
Caption: **S5 Table**  dLOCKs.This file contains ten tables labeled A–J.(XLSX)  Click here for additional data file

Genes (131): CASP14, CHIA, KLK3, S100A12, CYP3A4, GAGE2C, DHDH, UGT1A8, LCN9, OPCML, NLGN3, MIER2, PGLYRP4, MYBPC2, OLFM2, LTF, KRT33A, ITIH3, ATP2B4, CACNA1B, TAF4, ZNF77, OR2AG1, BGN, HSD17B3, PLA2G2D, GPR139, FARP2, OTOS, CYP2A6, DPPA5, KRT9, CRHR1, TMEM209, BPIFB3, ZNF623, IGF2R, SERPINA5, SPRR1A, ANKRD34C, KLK5, RS1, WFS1, EPPIN-WFDC6, VSTM1, CDH3, ZFR2, FOXL2NB, ARHGAP39, OR10H1, KRTAP10-12, OR4M2, OR2H1, DEFB124, IZUMO2, ERICH1, MAGEA3, RADIL, FCRL6, TMEM185A, OR52I1, PLXNA3, POLM, SLC19A1, SPATA31C1, DAB1, KRTAP4-3, KIAA1143, CACNG5, C1QTNF8, FAM25A, SLC6A18, C10orf67, LCE1C, MYT1L, CDRT4, TBC1D3L, HRH1, RIMS3, ARR3, GPCPD1, TRPV3, TERB2, SSX3, CLC, BAGE, FCGR2C, SASH3, CTAG2, TEX28, CABLES2, HHATL, KIRREL3, KIR2DS4, FAM156A, NUDT19, C3orf62, SMOC2, KRT23, F10, VSTM4, BORCS8, CT45A2, NLRP8, GJB4, PRKAR1B, FANK1, LILRA2, LMBR1, KRT79, CLCN4, PKD1L1, HSFX1, PLP2, DPP6, SYNDIG1, DHRS3, TPPP, TRAPPC5, DSCAM, SARDH, ZNF514, SCIMP, C16orf46, ARNT2, EFR3A, CEP290, NHSL2, SYT15, ZFP2, GAS7
Column: pone.0173723.s006.xlsx-G_CD34_AML_B-Gene_5
Caption: **S5 Table**  dLOCKs.This file contains ten tables labeled A–J.(XLSX)  Click here for additional data file

Genes (90): NCKAP5, CST7, MAGEA9B, CYP3A5, FAM24B, TFAP2C, MAGEA2B, CAV3, ZSWIM7, GCSH, DAPK1, FCN1, CYP4A22, GAGE12H, TKTL1, CYP2B6, ITIH4, SSX2B, DLGAP3, FRMD1, CXCR3, PXDN, HAPLN4, ZNF879, LEUTX, KRT78, GPATCH1, KRT32, SPRR1B, UGT1A9, PLA2G2F, CTAG1A, SERPINA6, LPCAT1, PCP2, KLK4, ZNF182, PDZD4, HACL2, ADRM1, OOEP, PLAC1, MRFAP1, P2RY4, WFDC10B, FCGR3B, KRTAP10-11, CT45A5, GNG13, NLRP11, ZFP92, MMD2, MZT2A, SPRR2E, NUCB1, RBM28, ANGPTL6, GP2, DEFB123, XPNPEP2, KRTAP4-2, ALKBH7, TMEM233, KRT40, TCF20, LILRA1, TNFRSF18, KLK6, OR10H4, GPKOW, KLHDC8B, TMEM42, JOSD2, MRPS2, RDH13, SHROOM2, SSMEM1, CACNG6, CCL4, BPIFB2, CDC34, PRKX, SLC6A11, PASD1, KRTAP5-10, OR51E2, SCRIB, OPCML, LCE2D, IGFL4
Column: pone.0173723.s006.xlsx-G_CD34_AML_B-Unnamed_24
Caption: **S5 Table**  dLOCKs.This file contains ten tables labeled A–J.(XLSX)  Click here for additional data file

Genes (62): SSX1, SOX8, ZNF705A, GCNA, SOX9, SOHLH1, KRT35, KRTAP4-5, TIMM17B, SPO11, BRD9, CST4, SSR4, ARC, HTRA1, KRTAP3-3, MAGEA4, MAS1L, WFDC9, GAS6, CFAP107, NLRP13, MAGEA2, KRT3, SLC1A6, GRM6, RETN, UBL4A, CYP2S1, CIMAP1D, UGT1A4, DACT2, BPIFB1, FCRLA, TMEM185A, NMRK2, KRTAP5-11, CYP3A7-CYP3A51P, ATP2B2, CCL23, CTAG1B, GAGE12I, PAPOLB, SPRR2A, CACNG7, GYG2, OR10H5, RBBP8NL, UBXN10, TBC1D3C, PPP4R4, CCNQ, MAPK15, LRRC3, DGAT2L6, CYP4X1, TM6SF2, LCE4A, PSG8, TVP23C, SPRR2G, KLK7
Column: pone.0173723.s006.xlsx-G_CD34_AML_B-Unnamed_27
Caption: **S5 Table**  dLOCKs.This file contains ten tables labeled A–J.(XLSX)  Click here for additional data file

Genes (44): SPRR2F, CDH4, L1CAM, KLK8, GAGE13, KRT2, NOTCH3, NCR1, ATP6AP1, PSG9, ZNF630, UGT1A5, SSTR5, FCGR2A, SUGP1, FAM156B, MAGEA6, WFDC8, MRPL54, LCE1A, SERPINA9, KRTAP10-10, RFPL4A, BPIFB6, KIF4A, KRTAP4-4, DEFB121, KCNT1, PSCA, RTF2, MADCAM1, ZNF275, KRT34, TERT, CT45A7, FBXW10B, LAMB2, CEP72, PUF60, CST5, KRTAP3-1, PPP1R3F, CUZD1, HNRNPCL4
Column: pone.0173723.s006.xlsx-G_CD34_AML_B-Unnamed_30
Caption: **S5 Table**  dLOCKs.This file contains ten tables labeled A–J.(XLSX)  Click here for additional data file

Paper: PMC5354391 (part 7 of 19)
